Paper: PMC6733454
Gene lists read by software from the paper's tables and supplementary files (Rummagene). Names were converted to human gene symbols, whatever the organism studied; row order is not kept.

Column: pone.0222341.s002.docx-0-Channel
Caption: p = 0.0353, respectively, N = 7 and 12 in isolated myocytes (Fig 4, **S2 Table**)  Relative mRNAβ-actin-expression of SOCE channels (a.u.).(DOCX)  Click here for additional data file
Genes (9): TRPC1, ORAI3, ORAI2, ORAI1, TRPC4, TRPC3, STIM2, STIM1, TRPC6
